Paper: PMC12655400
Source: Rummagene, which extracts columns of genes from supplementary tables. Genes are given as human symbols even where the study used another organism, and not in the table's order.

Column: pharmaceutics-17-01495.nxml-Table_1-FilamentFormulation; pharmaceutics-17-01495.nxml-Table_2-Filament; pharmaceutics-17-01495.nxml-Table_3-Formulation
Genes (10): F12, ATP5PF, F3, F8, F5, F11, F7, F10, F2, F9
